Paper: PMC11218189
Source: Rummagene, which extracts columns of genes from supplementary tables. Genes are given as human symbols even where the study used another organism, and not in the table's order.

Column: 13041_2024_Article_1113.nxml-Table_1-Target
Genes (21): ADAM17, ADM, AKT2, ATG7, BECN1, DNM3, EGFR, GSK3B, IGF1, IGF2BP2, LRIG1, LRP6, MGMT, NRAS, PTCH1, RAP1B, RHOB, SOX2, WEE1, WNT5A, WNT7B
